Paper: PMC2976677
Source: Rummagene, which extracts columns of genes from supplementary tables. Genes are given as human symbols even where the study used another organism, and not in the table's order.

Column: NIHMS79432-supplement-1.pdf-1-Unnamed_1
Caption: of the dataset as a whole or the quality of individual interactions is evaluated (**Supplementary Fig. 1 online**)
Genes (55): SGK3 RAB3IP RIC3 PPIL3 SLC39A14 MCCC1 TIRAP NUDT4 SNX21 DNAJA1 TNFSF10 ARL6IP6 SLC22A15 CRIPT HBZ MRPS25 ATOH7 BOC NUP37 KLHL6 NQO2 TEAD4 SEMA4G ARHGEF15 HPCAL4 HNRNPLL GCG SF3A1 NPDC1 CXCL11 NECTIN2 STX5 MUC7 NPC2 WDR62 CTCF ZNF440 UBE2G2 PRRC2B L3MBTL2 ZKSCAN4 CWF19L1 ZC3HC1 KHDC4 LSM3 WDR41 PHF21B PSEN2 TRIM26 CLEC2D UGGT2 SYCE1 STAC3 ABCF3 ATAD2

Column: NIHMS79432-supplement-1.pdf-1-Unnamed_3
Caption: of the dataset as a whole or the quality of individual interactions is evaluated (**Supplementary Fig. 1 online**)
Genes (64): HLA-DMB PML FABP4 PMCH RAB3B CENPA COPB1 NFIB RHOC CANX GPD2 JAK3 NDP RFX3 GPR18 PFDN2 MX2 SHMT2 ITPA FKBP3 MAOB PDHB MOBP P2RY6 CD34 HMGB1 ACVR1 DLX4 RXRB PPP1R12B HNRNPM ASS1 FAS APOD SCARB1 BTC CD151 LUM INPP1 CLPTM1 NAT2 MCM2 RCC1 RBM3 FABP7 ATP5PO NKX2-5 PPP1R1A CD81 GRIK2 RGR NUDT2 HLA-DQB1 DUT GP1BA BYSL CKB GALK1 PSMD5 PSMD12 ERBB3 CNN1 H1-2 LAMP2

Column: NIHMS79432-supplement-1.pdf-1-Unnamed_5
Caption: of the dataset as a whole or the quality of individual interactions is evaluated (**Supplementary Fig. 1 online**)
Genes (64): RB1 ARHGAP1 CGB5 PTPN11 CXCR2 PTK2 FRS2 HLA-C BNIP2 CDK6 RAN MAD1L1 TAB3 GTF2F2 PDGFRB FANCC EZR PCNA PEX11B CCNA1 HLA-A EIF3E LGALS3BP CD58 DDIT3 MCM3 PDPK1 ZBTB16 HLA-B RAD23A HSP90AA1 SMAD4 LAT RPA3 TCL1A PEX16 ORC4 NCBP2 VAV1 RELA BATF FGFR1 PEX19 NOD1 ARFIP2 FOS S100B MCM5 MAP2K5 TNFRSF10B UBE2I BTRC TP53 S100A7 CRADD NCK1 CASP3 PPP3R1 NTF4 SKP2 CASP7 MCM10 LMNB1 CKS1B

Column: NIHMS79432-supplement-1.pdf-1-Unnamed_7
Caption: of the dataset as a whole or the quality of individual interactions is evaluated (**Supplementary Fig. 1 online**)
Genes (55): RPA2 NCBP1 CXCL1 GADD45A CGA CDKN1B BDNF RHOA CDKN1A TRAF6 TP53 SKP1 FANCA LGALS3 CASP2 PEX14 ATF3 XIAP MCM2 RET SMAD1 CDK2 MAD2L1 PDGFRB ARHGAP1 FABP5 LCP2 B2M FGF1 PTPN11 CEBPG GRB2 PPP3CA SMAD3 PSMD4 ORC2 NR3C1 HIF1A RCC1 LMNA IFIT1 AKT1 S100A6 PEX19 PRKAR2A MAPK7 CD2 HDAC1 ARF1 CCND3 TNFSF10 RIPK2 CRK GTF2F1 JUNB

Column: NIHMS79432-supplement-1.pdf-2-SYMBOL_X
Caption: of the dataset as a whole or the quality of individual interactions is evaluated (**Supplementary Fig. 1 online**)
Genes (51): SMAD4 GTF2F1 CASP2 MAFG ERBB3 PPP3CA HBA2 PSMD4 RPA2 CDK2 CD2 FANCA CDKN1A ARF1 PDE4D PEX14 DR1 SKP1 AKT1 RAC1 PTK2 BAD HIF1A BAK1 JUNB MCM2 XIAP S100A1 FABP5 GADD45A PEX19 CDKN1B RAF1 LMNA TP53 NCBP1 PRKAR2A LSM3 IFIT1 DDIT3 MAD2L1 FEN1 IGF2 ATF3 ORC2 NR3C1 SMAD1 LCP2 CBLB S100A6 RCC1

Column: NIHMS79432-supplement-1.pdf-2-SYMBOL_Y
Caption: of the dataset as a whole or the quality of individual interactions is evaluated (**Supplementary Fig. 1 online**)
Genes (52): LSM2 DRAP1 SRC BCL2L1 NRG1 RAN S100A7 UBE2I GRAP2 BTRC GTF2F2 TCL1A NCK1 LMNB1 FOS RAP1A RAD23A MCM5 CKS1B CRADD PEX11B TP53 PEX19 PPP3R1 IGFBP4 FANCG MCM3 HSP90AA1 EZR DCP1A ORC4 PCNA ARFIP2 MAD1L1 NFE2L1 PEX3 PDPK1 SMAD4 PEX16 SKP2 CD58 HBB BATF RPA3 CCNA1 NCBP2 GRB2 RACK1 S100B EIF3E CASP9 DDIT3

Column: NIHMS79432-supplement-1.pdf-3-LGALS3
Caption: of the dataset as a whole or the quality of individual interactions is evaluated (**Supplementary Fig. 1 online**)
Genes (51): CD81 SHMT2 FANCA MNAT1 CXCL1 GRAP2 SLC6A1 CRK PSMD5 B2M PPP1R1A MAPK7 CCND3 ITPA CENPA XIAP PDGFRB SMAD3 CGA PSMD12 NR3C1 CD34 RIPK2 BDNF PROS1 PDHB CNN1 BMP5 RHOA GRB2 LCP2 ORC2 TNFSF10 RCC1 CEBPG LMNA TRAF6 FGF1 PPP1R12B MYBL2 HDAC1 CKB COPB1 GALK1 PPP6C NF2 CD151 CLPTM1 ARHGAP1 PTPN11 RET

Column: NIHMS79432-supplement-1.pdf-3-LGALS3BP
Caption: of the dataset as a whole or the quality of individual interactions is evaluated (**Supplementary Fig. 1 online**)
Genes (52): PTPN11 PTK2 RB1 VAV1 MCCC1 ZNF350 ZC3HC1 BNIP2 KLHL6 ARHGAP1 TAB3 SLC39A14 ZBTB16 LAT WDR62 MCM10 HBZ TNFRSF10B CDK6 HLA-C RELA CXCR2 SLC22A15 PDGFRB NOD1 NTF4 SNX21 STAC3 HGS FANCC PPIL3 CGB5 GMPPA MAP2K5 HLA-B WDR41 FOS ZKSCAN4 HPCAL4 MCMBP SYCE1 STK25 HLA-A CASP7 NPC2 SMAD4 CASP3 CRIPT L3MBTL2 TM4SF4 FRS2 FGFR1

Column: NIHMS79432-supplement-1.pdf-4-RHOC
Caption: of the dataset as a whole or the quality of individual interactions is evaluated (**Supplementary Fig. 1 online**)
Genes (65): GP1BA RAB3B ERBB3 DLX4 SLC25A6 RXRB HMGB1 FAS MX2 LUM MAOB PBX2 BYSL PDE9A INPP1 ACVR1 FKBP3 MCM2 DUT CA2 BTC HNRNPM JAK3 NDP SCARB1 NFIB ITPK1 NT5E CANX GPR18 NUDT2 MOBP ASS1 OSM HCLS1 ETF1 PDGFRA GRIK2 APOD GPD2 PML HLA-DQB1 ATP5PO LAMP2 PMCH PFDN2 P2RY6 RGR FABP4 NAT2 RBM3 DEFA1 GCDH ARSA EMD HLA-DMB GABRA2 FABP7 RFX3 BAD H1-2 NKX2-5 VEGFD NONO SERPINB3

Column: NIHMS79432-supplement-1.pdf-4-FLJ20130
Caption: of the dataset as a whole or the quality of individual interactions is evaluated (**Supplementary Fig. 1 online**)
Genes (57): TNFSF10 MRPS25 NDFIP1 PTPRS CWF19L1 SGK3 HNRNPLL ZNF440 BOC ARHGEF15 TIRAP ZNF213 NUDT4 TAB3 MUC7 STX5 DNAJA1 PSEN2 ATP6V1D PRRC2B SALL2 NQO2 ATOH7 CLEC2D PSTPIP2 DCTN6 DBN1 SEMA4G CXCL11 PHF21B SLC35G2 RIC3 CTCF UBE2G2 TSTD2 TEAD4 CSGALNACT2 ZBTB25 ARMC1 KHDC4 NECTIN2 TRIM26 ZCCHC9 ATAD2 NPDC1 LSM3 SF3A1 GCG FGF18 RAB3IP BEST1 LMBR1L UGGT2 ABCF3 ARL6IP6 VILL NUP37
